Paper: PMC7267807
Gene lists read by software from the paper's tables and supplementary files (Rummagene). Names were converted to human gene symbols, whatever the organism studied; row order is not kept.

Column: mmc2.xlsx-DE_ACE2_TMPRSS2-Gene
Caption: Table S2Differential gene expression between ACE2+TMPRSS2+ versus ACE2−TMPRSS2- cells. List of significantly and differentially expressed genes between ACE2+TMPRSS2+ versus ACE2−TMPRSS2- cells
Genes (118): SLPI PLAUR FBXO32 MAFF RND3 RDH10 ACE2 CTSD OCLN IGFBP3 UBE2H RIPK2 MCL1 PELI1 BTG1 TXNRD1 EMP1 CLDN1 CDKN2B ZBTB43 PLAU DSC2 DYNLL1 CRYAB C11orf96 COXFA4L3 NCK1 MAL2 RAB11FIP1 LMO7 BAG3 DUSP10 MARCKS HES5 TNFAIP3 SERPINB1 LDLR SDCBP HBEGF LRATD2 NFKBIZ KRT12 KRT17 CD55 B4GALT5 SPRR3 CSRP2 ZFP36L2 MUC16 SERPINB5 LGALSL GDF15 TMPRSS2 FGFBP1 CD59 TP53BP2 CPM CCL20 NEDD4L CDKN1C HS3ST1 TENT5A LITAF TNNI2 KDM6B SQSTM1 PMAIP1 S100A10 EZR APOBEC3A SAA1 PRDM1 TM4SF1 CXCL8 ZFAND5 ALDH1A3 DAPP1 AREG CLU PLCG2 ZNF165 DHRS9 CYBA TICAM1 CLDN4 EPHA2 TFPI2 VMP1 GRHL3 KLF6 MACC1 PRRG4 MAP3K8 DSG3 NCOA7 SLC19A2 CLEC2B TMCC3 GPRC5A WFDC2 ITGB8 C1orf116 SPRR2A HSPD1 HES1 DUSP5 HSPA6 UPK3BL1 SPRR1B GCNT3 SYT8 SERPINB2 ANXA1 SAT1 ISG20 SGMS2 CXCL2 NUPR1

Column: mmc3.xlsx-Sheet1-Upstream_Regulator
Caption: Table S3List of significant regulators of gene expression in the ACE2+TMPRSS2+ cells in the superficial conjunctival epithelium
Genes (1024): MBD2 IL25 PLA2G1B LGALS3 SNAI1 LAMA1 GIMAP1-GIMAP5 PTGER4 GATA3 TMPRSS4 ATOH1 EPO MEMO1 AHR TCIM CD28 ELAVL1 RCE1 OGG1 IL36RN WLS GRHL2 HDAC1 STAT6 SSRP1 FHL2 CLTC NOTCH4 CTNNB1 FOXO1 ERO1A BRD2 PCSK9 GNA14 TRIB3 TP63 GMNN ITGAX FANCC RPS3 MSGN1 MACROH2A1 TGFB1 TRAF2 SUPT16H PROC YAP1 LNX2 INSIG1 IER3 CACNA1C PLAA PTPN11 ASCL2 TOPBP1 RAX ABCC1 NFKB2 BCL11B OGA NOS2 RB1CC1 BICC1 PAX1 MVP NLRP12 TWIST2 LRP8 MEP1A RSL1D1 CNTFR IL6R CDX1 TLR8 PRKD3 PTGS2 PRSS8 PFN1 TNFSF10 AKT1 EDN1 MYOD1 IL7R PYCARD TNF AHSG MAP3K8 CKS1B NRAS PRKD2 HSP90AA1 SENP5 PLA2G2A ECSIT IL1R1 PPARA CASP1 RAC1 TNFRSF1A TLR1 RHOJ TLR4 MMP10 FEM1A PRAG1 CD300LF SP3 HEXIM1 HMGB2 CST7 ITGB2 ELK1 IBTK SMARCB1 HOXB9 PLN YY1 TGIF1 TIGAR PHLPP1 SMAD2 ZNF300 ADORA2B PPP2R5B IL11 FERD3L TLE1 TRG SMAD1 PDE8A GPS2 TLR5 MAVS BPI MAFB RBM15 CBLB CDCA2 NR4A2 PRKCI CEBPD GRP TANK IL26 XRN2 STAT4 TRPC4AP NDUFAF3 FOXM1 ZNF451 HBB FAS NOTCH3 AQP5 SOX7 VEGFA BCL10 TGM2 DLC1 NFKB1 PTPRJ PPARGC1A TBX5 RGMB CXCR1 VAV3 TAF4 FANCG ANGPT2 IRF4 OSCAR G0S2 CCN3 TNIP1 ATF7 ADD1 SLC18A2 MEFV MAPK1 PRKCD TNFAIP3 PLAUR HOXA10 ERBB2 PBX2 STAT5A PROK1 BCL2A1 TFPI2 IL15 CLDN6 VTN SIRT1 IL4I1 PARP1 THBS2 TRAF3 ADD3 F2R FLT3LG FBXO32 REL RXRB EZH2 BAG3 TLR7 GLI2 FSHR TNPO2 SMPD1 GRN KRT14 KLF6 ORMDL3 S100A8 EIF2AK2 SRC GNA15 WBP1 OSM EREG NOD2 MAP2K7 MED7 TLE4 TFF3 MAPK12 WTIP THRB IL17D TCF4 PLEKHM1 PILRA PDX1 CCR5 IFNLR1 CARD14 IFI16 CLTB SPEN KMT2D RAF1 ICMT IFNA2 PTGES CHADL FANCE IL36G GAS2L3 PIK3CD ZEB1 CREB1 RBM4 GZMA MAP3K10 CD40 HSPB6 UGT2B17 ABCA1 UNC5B TLR9 GLRX C5AR1 ERC1 EGLN1 HABP2 PRKCE ST14 ERBIN LPL VCAN MAPK9 CCL22 POU2AF1 KDM1A TP53 TLR2 HSPB3 CYSLTR2 TCF20 WWTR1 TNFSF15 ITGB1BP1 MT3 LRPAP1 RASA1 IRF6 SF3B1 NFKBIB AGT TIMP1 ADCYAP1R1 HDAC10 GATAD2B TRAF6 DEPDC1 MIB1 BRD4 SPP1 IL20RA CASP8AP2 CLIC4 IL1RAP SBDS GADD45GIP1 LPA CHUK PRKAA1 S100A4 SUV39H1 SELP EIF2AK3 ZUP1 BTC ARRB2 ATM ICAM1 TNFSF13B MAP3K1 PIAS2 TNFRSF1B ANO1 S100A9 ERN1 MAFK IL10 ITGB3 GDF15 MAPK14 TBL1X RNF187 E2F5 NRG1 IL1B BCL6 CEBPA CCL15 SOD1 IRAK3 AIMP1 FOS SERPINF1 VDR DGKH TNKS FGF3 TRIM17 ZNF750 CDK9 PTX3 STK38 IL33 HUWE1 GPR32 INSR ARNT IL17C ZMIZ1 IFNB1 CD40LG BRAF CBX7 NGF BUD23 PI3 MECP2 DYSF NLRP11 LATS1 BAZ1A TSLP LCN2 GRK6 RIPK1 IL5 ITGAV ETV4 IL2 MAPKAPK5 HSD11B1 PA2G4 PIAS4 PTK2 ARHGAP31 POU2F3 RHOC TDP2 TOX EGLN2 IL18RAP RGS16 NDRG1 NEDD9 RET ETV1 IL17A C3AR1 ETS1 ANXA2 FABP5 NOC2L CNPY2 FANCA CFTR GSTM1 RAN PIN1 SIAH2 JUN CBL TRIM29 TERT CLDN4 IRF1 IGFBP2 PRMT1 PROS1 BCL2L12 BTG3 EID2 RIPK4 KCNMA1 CELA2A NKX2-3 PRDX6 HMGA1 DICER1 C3 CAV1 BMP1 SOX3 CLDN7 ACSL4 ST6GAL1 FOXO3 DUSP1 COCH PLCE1 GPC3 LCAT EIF3E GATA6 KSR2 CLU EHF SLC25A4 TRADD ADAM17 ITGA5 POU2F1 MAP2K4 TNFRSF4 DLL3 SENP6 IFNG RABL6 MET FOXL2 BCL2L11 PSEN1 TLL1 PPP2R2A CDX2 TPR SMARCD1 VWF PADI2 IL27 CTSG TTYH1 IL36A SMAD3 FOSL2 IL10RB CUX1 INHBA SLPI CRIP2 TFAP4 PRDM1 MEOX2 REV1 AGTR1 AGR2 TYMP CD160 CFH MITF HMGB1 BCL2 SRA1 HS6ST2 PPARG IL22RA1 MYCN APCS PML ENTPD1 PTEN NELFE ADCYAP1 IL13 IRF3 ATF3 TREM1 CHD1 SPARC FCN1 IL36B IGF1 NFE2L2 AMER1 IRS1 MTOR PTHLH VHL HES7 FOXH1 NFKBIA BCL2L1 ALB KMT2A CTSB FGF19 SPDEF CBX8 PLP1 DNAJA3 SRPK1 PGF SH3GLB1 TLR10 KCNQ1 WNT1 MTA1 HGF IL7 IL36R RPL19 LMNB1 IL12B ASCC1 WT1 SFTPA1 H1-4 WTAP SP100 COMMD3-BMI1 MAPKAPK2 PGR ARID1A ATP8A2 TADA3 KHSRP ACOD1 TNFRSF10B ATF5 JUND EPAS1 CDK8 TCF3 CSF3 IKBKB RAC2 PROX1 NUPR1 SOCS6 GNB1 OCLN HDAC2 TSC22D1 ARHGDIG ROCK2 ETV5 BPIFA1 IL17RA MARCHF3 JAG2 MS4A1 HSF1 HEYL UPF2 HNRNPK PSMB9 TRIL EP300 MAX ACVRL1 DOCK8 CCHCR1 GH1 PAK1 ARHGAP21 F2 S100A6 PRL IL24 NOTCH2 MYOCD IL22 ELF3 KRAS PIAS1 HLX SAMSN1 CLEC4E MSTN GLIS1 INPP4B HSPB2 MTM1 AFAP1L2 SOX2 SENP7 RARB SIN3B RARRES2 MAML1 ANXA1 PTH RASSF1 CERK UXT USF1 FANCL PRKD1 FGF2 KLF2 ESR2 PIGA NKRF DRD2 CDKN2A SNW1 SRD5A1 STAT3 SP110 TNIP2 EGF IRAK2 ARF4 IL17F NBN NCOA3 ID3 G6PC3 ZNF217 RAB7B SYK ERBB3 TGFBR2 CYP4V2 IL4 DIAPH1 LSS TLR3 SOX21 CD36 CAMP SIN3A ZNF282 PRTN3 MAML2 TICAM1 MAP2K6 TGFB3 CXCL16 CXCL12 MYT1 RELB EDA IGF1R CSF2 IRF5 RELA SOX11 TMEM9B PF4 HNF4A RIF1 ERG SCGB3A2 EOMES PBX1 ATF2 ASH1L TNFSF11 SLC9A1 LILRB1 ESR1 BACH2 IRF7 CACTIN IL18BP RBX1 HNF1B CHEK2 TREM2 IGF2 XDH GLI3 KPNB1 PMAIP1 MNT PNPLA8 CCND1 PTAFR CBX5 IFIH1 POLR3G LY96 KLHL21 PDLIM2 GRB2 IKBKG NEUROD4 ZNF580 CHIA CD300C UGT2B15 SELPLG MYOC FOXP3 RBM5 EIF4B LPAR2 TAL1 TRIM63 RBBP5 GAST PRLH NSD1 ZAP70 CHD7 GNA12 MYCL DEPTOR ETHE1 TNFSF12 IL1R2 BSG NKX3-1 FGF13 TGFA WASF1 SNED1 RALA RC3H1 PPRC1 IL32 ELF4 NEDD4L RTKN CCN1 CLEC7A MAML3 VAV2 TERF2IP PELP1 SPIN1 CCL5 RBPJ PTP4A1 AKR1C3 FLII WIF1 MAPK7 PDCD4 LRP1 ACOX1 DEK MRTFB PSMB1 SMARCA4 FOXA1 LRRC26 ZFAT ITGB1 CD276 FANCF BMI1 HOXB5 CAT CALU IL21 HS6ST1 HPSE NR3C1 PSENEN SUZ12 FLT3 RNF31 FBXW7 PRKCA HOXA5 FCGR2A TRPM7 RAB4A WRN TIFA TNIP3 CDK5R1 SLC6A2 CLEC4G CSF1 FN1 CXCL8 ATP1A1 C5 FGF10 BCL3 MARK2 MEF2C SERPINE1 CLTA NAA30 IL3 BRCA1 HNRNPA2B1 FOSL1 CDK5 TBL1XR1 NRF1 NR1I3 IL1RN WNT5A FGFR1 LRRC19 RPS6KB1 KLF4 DACH1 DKK3 SOCS1 MAP3K7 ADIPOQ NFATC2 ATF4 PPM1B AR MAPK8 CITED2 CHD8 NOX4 TCL1A RBCK1 GPR39 ACP1 SOX1 TAB1 NCOR2 IL6 PON2 STMN4 MAP2K1 IGSF11 MMP1 COL17A1 TIRAP HRAS HIF1A SPINDOC MYC MYRF LDLR C7 ZMPSTE24 SERPINA1 HOXD10 EGR1 ATG16L1 DAPK1 BID MYB FOXO4 YBX1 CDH1 CCL11 KLK5 ACLY NAMPT SPIB FADD DUOX1 SQSTM1 DLL1 MYD88 TFAP2A E2F3 IRAK4 FBXO42 LTBR OSMR GNAQ PDPK1 TFR2 MAPK3 RPS6KA5 P2RY6 CBLC SRF CALCB RDH5 SCARB1 HIC1 CLEC11A SNCA BRMS1 WDR77 GPER1 CD14 TXN2 AMBP RNF111 OTX2 APC JUNB MDC1 PPP2R5C MELK F2RL1 APP EIF2S1 LIF APOE NOTCH1 CTNND1 ZNF410 NOD1 MED21 SIDT2 MAP3K14 MEIS2 NFKBIZ NR1H3 KITLG BCAS2 PRKAA2 PEBP1 IL1A STAT1 MTBP MUC1 CDKN1B PRMT7 KSR1 TSC22D3 PRG3 PAX3 GFI1 NR2F1 MYO6 CBFA2T2 PELI2 ZEB2 AREG ERP29 IL18 SPINT2 CYCS MYLIP CD24 LPAR3 CD33 BAG1 ITSN1 CIP2A PLAU GSK3B HSPB1 JAG1 LATS2 CREBBP TAF9 SP1 PHB2 TPSD1 POU5F1 GALR1 GATA4 ZFP36 TTN GNB2 TBK1 SERPINA3 MUC2 FOXA2 SOS1 F7 MAP3K3 IKZF1 SNAI2 RHOA CREB3 EGFR ZBTB17 LRRK2 LTB4R ELANE E2F1 SAFB DUSP5 OTUD7B PPP2R1A SMAD4 ZNF224 STING1 SRGN SASH1 PAF1 BHLHA15 CEBPB NRG2 PTGES3 HDAC3 TLN1 IGFBP4 TP73 TSC2 BTK HTT MSI1 CDK19 CRYAB CHI3L1

Column: mmc1.docx-0-Genes
Caption: Table S1Immune genes associated with ACE2 and TMPRSS2 expression. Immune associated genes in human adult ocular surface associate from the top 100 genes correlated with ACE2 and TMPRSS2
Genes (13): CXCL17 PSCA NCCRP1 MSLN FAM3D SMIM22 VSIG2 CLDN3 HOPX PRSS22 TTC9 CTSS RAB11FIP1
